Source: Rummagene, which extracts columns of genes from supplementary tables. Genes are given as human symbols even where the study used another organism, and not in the table's order.

Genes (30): ANGPT1 ANGPT2 BMP2 BMP4 CCL27 CFC1 CHI3L1 COL4A1 EDN1 EGF ENG EPO FST FSTL3 GDF2 GH1 HGF IGFBP1 IGFBP3 IL6 IL9 LIF MFGE8 MIF SCGB1A1 SELP THBS2 TNFRSF6B VCAM1 VWF
Column: 12886_2018_723_MOESM1_ESM.docx-0-Additional_file_1_Table_S1_Standard_curve_ranges_of_multiplex_assays_1
Caption: dilutions with assay diluent were kept to a minimum, with dilution factors ranging from **1**  This file contains Supplementary Tables S1 to S5, which report correlations to relevant clinical descriptors in the cataract and POAG groups. (DOCX 32 kb)

Genes (5): CHI3L1 FSTL3 HGF MIF SELP
Column: 12886_2018_723_MOESM1_ESM.docx-1-Additional_file_1_Table_S2_Correlation_of_measured_analytes_to_IOP_for_non-glaucomatous_cataract_and_POAG_samples; 12886_2018_723_MOESM1_ESM.docx-2-Additional_file_1_Table_S3_Correlation_of_measured_analytes_to_CDR_for_non-glaucomatous_cataract_and_POAG_samples; 12886_2018_723_MOESM1_ESM.docx-3-Additional_file_1_Table_S4_Correlation_of_measured_analytes_to_MD_for_non-glaucomatous_cataract_and_POAG_samples; 12886_2018_723_MOESM1_ESM.docx-4-Additional_file_1_Table_S5_Correlation_of_measured_analytes_to_PSD_for_non-glaucomatous_cataract_and_POAG_samples; 12886_2018_Article_723.nxml--Unnamed_0

Paper: PMC5828060
